Source: Rummagene, which extracts columns of genes from supplementary tables. Genes are given as human symbols even where the study used another organism, and not in the table's order.

Genes (19): AKAP5 CALM1 CSNK1A1 DYRK1A GSK3B ITPR1 LRRK2 MAP3K7 NFATC1 NFATC3 NFATC4 ORAI1 PPP3CA PPP3CB PPP3R1 RCAN1 STIM1 TAB1 TAB2
Column: ncrna-02-00003-s001.xlsx-miRNAs_targeting_pathway-Unnamed_1
Caption: Click here for additional data file

Genes (22): AKAP5 CABIN1 CALM1 CSNK1A1 DYRK1A GSK3B HOMER2 ITPR1 LRRK2 MAP3K7 NFATC1 NFATC2 NFATC3 NFATC4 ORAI1 PPP3CA PPP3CB PPP3R1 RCAN1 STIM1 TAB1 TAB2
Column: ncrna-02-00003-s001.xlsx-miRNAs_targeting_pathway-Unnamed_3
Caption: Click here for additional data file

Genes (16): CSNK1A1 DYRK1A GSK3B ITPR1 LRRK2 MAP3K7 NFATC1 NFATC2 NFATC3 NFATC4 ORAI1 PPP3CA PPP3CB PPP3R2 RCAN1 STIM1
Column: ncrna-02-00003-s001.xlsx-miRNAs_targeting_pathway-Unnamed_6
Caption: Click here for additional data file

Genes (22): AKAP5 CABIN1 CALM1 CSNK1A1 DYRK1A GSK3B HOMER2 ITPR1 LRRK2 MAP3K7 NFATC1 NFATC2 NFATC3 NFATC4 PPP3CA PPP3CB PPP3R1 PPP3R2 RCAN1 STIM1 TAB1 TAB2
Column: ncrna-02-00003-s001.xlsx-miRNAs_targeting_pathway-Unnamed_9
Caption: Click here for additional data file

Genes (23): AKAP5 CABIN1 CALM1 CSNK1A1 DYRK1A GSK3B HOMER2 ITPR1 LRRK2 MAP3K7 NFATC1 NFATC2 NFATC3 NFATC4 ORAI1 PPP3CA PPP3CB PPP3R1 PPP3R2 RCAN1 STIM1 TAB1 TAB2
Column: ncrna-02-00003-s001.xlsx-miRNAs_targeting_pathway-Unnamed_13; ncrna-02-00003-s001.xlsx-miRNA_validation_data-Unnamed_3
Caption: Click here for additional data file

Genes (13): CSNK1A1 DYRK1A GSK3B HOMER2 ITPR1 LRRK2 MAP3K7 NFATC2 NFATC3 PPP3CA PPP3CB PPP3R1 STIM1
Column: ncrna-02-00003-s001.xlsx-miRNAs_targeting_pathway-Unnamed_16
Caption: Click here for additional data file

Genes (23): AKAP5 CABIN1 CALM1 CSNK1A1 DYRK1A GSK3A GSK3B HOMER2 ITPR1 LRRK2 MAP3K7 NFATC1 NFATC2 NFATC3 ORAI1 PPP3CA PPP3CB PPP3R1 PPP3R2 RCAN1 STIM1 TAB1 TAB2
Column: ncrna-02-00003-s001.xlsx-191_miRNAs-191_miRNAs_that_are_expressed_in_immune_cells_and_targetting_the_Calcineurin_NFAT_pathway
Caption: Click here for additional data file

Genes (18): AKAP5 CABIN1 CALM1 DYRK1A GSK3B HOMER2 ITPR1 LRRK2 MAP3K7 ORAI1 PPP3CA PPP3CB PPP3R1 PPP3R2 RCAN1 STIM1 TAB1 TAB2
Column: ncrna-02-00003.nxml--Gene
Caption: transcription factors. By combining these two sets of miRNAs, a subset of 11 miRNAs (**Table 2**)  List of miRNAs potentially involved in a feedback loop to modulate the calcineurin/NFAT signaling pathway. Eleven miRNAs are identified in this study to be involved in a feedback loop with target genes and expression in human activated T cellsCALM1NFATC1PPP3R1STIM1ITPR1CSNK1A1GSK3AGSK3B

Genes (8): CALM1 CSNK1A1 GSK3A GSK3B ITPR1 NFATC1 PPP3R1 STIM1
Column: ncrna-02-00003.nxml--Target_Genes

Paper: PMC5831902
